Paper: PMC12780243
Gene lists read by software from the paper's tables and supplementary files (Rummagene). Names were converted to human gene symbols, whatever the organism studied; row order is not kept.

Column: 41420_2025_2906_MOESM7_ESM.docx-0-GENE
Genes (9): EOMES, FIS1, MFF, MFN1, MFN2, MIEF1, MIEF2, OPA1, POU5F1
